Paper: PMC10904501
Source: Rummagene, which extracts columns of genes from supplementary tables. Genes are given as human symbols even where the study used another organism, and not in the table's order.

Column: 40618_2023_Article_2178.nxml-Table_2-Antibody
Genes (5): CCNB1, CCND1, CDK2, CDK4, RB1
